Source: Rummagene, which extracts columns of genes from supplementary tables. Genes are given as human symbols even where the study used another organism, and not in the table's order.

Genes (12): BACH2, DENND1B, DNMT3A, ERAP2, FUT2, IL10, IL23R, IL2RA, NOD2, SMAD3, TAGAP, TYK2
Column: v1.xml-Table_4-Genes

Paper: PMC6530914
